Paper: PMC11593296
Gene lists read by software from the paper's tables and supplementary files (Rummagene). Names were converted to human gene symbols, whatever the organism studied; row order is not kept.

Column: cells-13-01846.nxml-Table_1-Target_Gene_s_Signal_Cascade
Genes (5): KDM3A MT-CYB CRISP2 IGF2 SEMG1

Column: cells-13-01846.nxml-Table_2-Target_Gene_s_Signal_Cascade
Genes (9): SMAD4 NTN4 CDKN1A TIMP3 SLC2A4 LATS1 JUN LHCGR IGF1
